Gene lists read by software from the paper's tables and supplementary files (Rummagene). Names were converted to human gene symbols, whatever the organism studied; row order is not kept.

Genes (285): STOX2, IL17RD, GLIS1, TGFBI, COL14A1, PLA2G4C, C8orf34, FNDC5, CCDC80, RUNX2, MID1, FAM20A, PPM1H, AFF3, SLC25A45, FAM78B, P2RY12, ESR1, NHSL2, RIMS1, ITGA10, CNBD1, NPFFR2, PLEKHG5, SVIL, COLGALT2, GLCE, IQGAP2, RGS17, RGS4, ADAM19, KCNS3, FMOD, CYS1, ARHGAP31, ADAM12, CCDC7, MXRA5, COL22A1, RGS7BP, FMO1, COL21A1, SHROOM3, SEMA3C, LUZP2, ENC1, CRISPLD1, SCN9A, LOXL2, FNDC1, INHBA, KAT2B, HAPLN1, MEOX2, RGL1, PLCE1, PRTFDC1, EFCC1, EXOC6, HS3ST3A1, HERC6, SMAD9, OSBPL10, HMCN1, AZIN2, LTBP2, THBS4, SERPINE2, PAPSS1, PPP2R2B, DOCK10, PPFIBP1, ST8SIA4, KCNMB2, COPG2, RASGEF1B, TOP6BL, GSE1, PGR, RGS11, LRRTM4, EPHA3, CATSPERT, NTRK2, LOXL1, PRKAR1B, CADM1, RCSD1, MAOB, C1QTNF7, CYP39A1, CD9, ITGBL1, HEY1, ITGA2, UNC5B, RASGRF2, CPED1, SDK2, RGS5, ARHGEF6, SFRP4, ANKRD36C, DPYSL3, TGFB3, PLEKHA2, RGN, KALRN, SLC6A1, GATM, ZNF385D, CDH11, ADAMTS6, TSPAN5, ARHGAP18, SEZ6L, ENPP1, SYT17, FRZB, ARHGEF28, EPB41L1, LRRN2, SCUBE2, CRYZ, SMOC2, HMGCLL1, PRTG, PTPRF, MAML3, EDNRA, FNBP1L, CDH13, CHSY3, DPT, CD109, TTC3, SLF2, RYR3, MATN2, ARHGAP22, ACSF2, HAAO, CCDC148, KCNMB1, KCNIP1, GNA14, TSC22D1, NRG1, EPDR1, GNAI1, CRPPA, EHBP1L1, TPD52, LOXL4, SAMD9L, SYTL2, RELN, ITGA1, FRMD4B, EDA, MYOC, ANKRD6, ADAMTS12, ROR1, AEBP1, POSTN, PELI1, RHOBTB1, DDAH1, LRP5, SMAD6, ZSCAN31, SNCAIP, CDK6, PDZRN3, RANBP3L, LEF1, SEC16B, DAB2IP, SERTAD4, PTCH2, PRKCH, AK5, PLA2R1, PDE5A, DCLK2, PDE8B, MSH2, FERMT1, CPXM2, BMP6, WNT9A, SLC4A8, PRRX1, MYH10, CABLES1, ABCA3, MEST, PRAG1, PPFIBP2, RAVER2, NRXN3, TENM3, WNK2, TARBP1, DDX60, METTL24, MMP16, MEOX1, ITGB8, ANO1, NRG3, ETV1, SCARA3, FGF14, LIMCH1, NIBAN1, TMEM114, CCNJL, MME, UACA, DIO2, LDB2, MYO1D, LRRC17, ASPN, SULT1A1, PRMT2, PREX2, IL34, MPPED2, COL16A1, SPTLC2, ITGA8, PI16, FAP, P3H2, COL4A6, PDE7B, SIPA1L1, PRRT2, HEPH, LMO7, MAP2, ANKRD36, LRMDA, KLHL4, GLI2, PLEKHG1, GEM, SLC44A5, ITIH5, GLYATL2, PDLIM7, LDLRAD4, ENOX1, XG, KCNMB4, CMKLR1, KCNMA1, COL11A1, SYNE1, SAMD5, WTIP, VAV3, KCNN3, CHST9, RAB7B, LSP1, GALNT18, ITGA9, COL4A5, KIAA1755, PLEKHH2, P2RY1, GNG2, TENM4, FLI1, LUM, SLC16A9, ARHGDIB, COL24A1, DGKB, CCDC3, LMCD1
Column: JCMM-29-e70554-s002.xlsx-uniq_genes_DCM-Fibroblast

Genes (71): SCN11A, ST3GAL5, GRIA1, DHX57, NT5M, TP63, ZNF608, DSCAM, PALD1, PTCD2, FTSJ3, SCN3A, THSD7A, HAUS5, TBC1D31, HOXB3, SCGB2B2, FGF13, PYROXD2, KCTD16, SHLD1, RFX8, ANGPTL2, ABI3BP, TNFRSF11A, SNUPN, SRGAP3, ETAA1, LMO2, KLHL3, TSC22D4, ZNF341, STAB2, ZNF652, TSPAN18, TSPAN11, BANK1, MAP2K6, COL5A2, TRIM22, PTX3, CHST8, RTN4RL1, KLHL14, IFT122, SKP2, ZNF14, FAM111A, ZFYVE27, ZNF519, EFCAB11, GABPB2, FLRT2, C2orf72, ZC4H2, IRF3, EDEM2, TNFRSF25, IGF1, DNAH14, NAV3, CCDC125, PLXNB2, SLC7A7, FANCM, NMNAT2, PLD5, TSEN2, ARMC1, PECR, EFCAB6
Column: JCMM-29-e70554-s002.xlsx-uniq_genes_DCM-Lymphatic_Endothelial

Genes (102): CCL8, WWP1, TENT5A, AASS, SETBP1, HLA-DPB1, HGF, STPG2, IL21R, STON2, METTL27, EVL, HS3ST2, ARHGAP32, A2M, PLXDC1, BCAR3, DHRS9, TCF7L2, CREBL2, TBL1X, LGMN, AIG1, PDE9A, CD36, SCML2, FAM177B, SGK1, CASP1, TVP23A, TMEM273, TXNDC16, KLHL13, CX3CR1, CD74, HRH1, HPGDS, CALCR, BLNK, LTC4S, IL12RB2, HLA-DQA1, GAS6, ASTN2, S100Z, RASGEF1C, LINC02798, DAB2, CD28, CYSLTR1, TBC1D4, ATP10A, NCOA4, NAV2, ARL5C, TNFAIP2, CYTH4, EYA2, PHACTR1, MYLK, ABCA6, ABCA9, IGFBP4, CD200R1, CEACAM21, KCNJ5, SMIM35, AOAH, HLA-DMB, NR1D2, GNG7, DSCAML1, PDGFB, FCER2, SLC47A1, SLC22A23, DHRS3, RCBTB2, CIITA, POU2F2, SCAMP5, PDE4D, TLR7, CSF1R, P2RY13, IGSF6, MAP1LC3B2, PRLR, CD83, GFRA2, ZBTB46, LPAR6, PNPLA7, VNN1, GULP1, KHDRBS2, MEIKIN, ARRDC5, ALS2CL, SOX5, PID1, IQCK
Column: JCMM-29-e70554-s002.xlsx-uniq_genes_DCM-Macrophage

Genes (105): KCTD15, FXYD5, TNFRSF14, RASAL1, MTMR8, MTCH1, ANKS1B, TFEB, UBLCP1, ANKRD31, MRC2, NAGK, ARHGAP1, ACTR3, NCALD, MYB, RELB, PAQR5, SVOPL, CNTN4, CTSG, SCGB1A1, EGR3, SRFBP1, ELK4, MS4A2, C21orf91, VASP, TESC, CDC5L, SERPINB1, CD82, PLAT, RHOJ, ADGRE2, NIBAN2, PCED1B, TOX2, PHLDB1, LMO4, SCN7A, CTSC, ADCY3, TRMU, NFYA, SLFN5, RASGRP4, MAP2K2, EPB41L2, PEPD, VWA5A, ATP6V0A2, VEGFB, BMP5, ZFPM2, PNPLA6, SLC45A3, RHBDD1, COL4A2, NEK6, RPS6KA1, STK39, UNC5C, NFKBID, CCDC60, TRIM17, PDXK, HDC, LIF, PTPN7, SLC2A6, ARID3B, ATP6V0A1, ZNF507, NTN1, TGFB1, EGFLAM, DOCK1, CLK3, TSHZ3, GPRIN3, YAE1, RGS10, RIPOR3, IBTK, MTCL2, RAPH1, PDGFRB, ENPP3, BRD2, PTGS2, XPO1, LYN, TLDC2, SH2D3C, GATA2, NPAS3, LAT, APBA1, GCSAML, ZNF821, SPRED1, EBF2, TRIM24, PKN1
Column: JCMM-29-e70554-s002.xlsx-uniq_genes_DCM-Mast

Genes (66): SPECC1, SPOCK3, VASH1, MCOLN2, P2RX1, PTGER4, PRAM1, SLC25A29, GPC5, CYFIP2, HLA-DMA, HIVEP3, GLYATL1, ADGRE1, LILRA1, KLHL5, CD300LF, C12orf42, HLA-DQB1, SYCP2L, ADGRG5, LST1, ELAVL4, FAM149A, CLEC9A, IL1B, IRAK2, CD48, KCNC3, SLC9A7, HLA-DOA, SLC44A2, SLC29A3, HLA-DRA, GAPT, HK2, CD244, ST6GAL1, CLEC4A, TRAF3IP3, CROCC2, SRC, CLEC4F, IPCEF1, TMEM156, NOL4L, DEXI, KCNQ3, FCER1A, SNED1, LGALS2, NCF1, PTGER3, LILRB1, HLA-DQB2, CBFA2T3, FCGR2B, GPR39, TSPAN33, HLA-DRB1, CD1C, HLA-DPA1, ITGAL, SPNS3, JAML, FCN1
Column: JCMM-29-e70554-s002.xlsx-uniq_genes_DCM-Monocyte_cDC

Genes (129): PLEKHA6, NPPB, ALDH1A2, ARK2C, SULF1, FRMPD4, COL28A1, AFAP1L2, CPNE4, MDGA2, ATP10B, CPE, SEMA3D, FGF1, RNF150, B4GALNT4, THSD7B, LRFN5, IL15, KCNH8, PHKA1, RBSN, KCNQ5, MACROD2, GPNMB, GPC6, CGNL1, SAMD12, SLC5A7, XYLT1, NBPF11, OCLN, PEX3, PCSK2, ENPP2, EXOC7, LRRC4C, STK32A, LSAMP, ASPA, RANBP17, MEGF6, TRPV4, IL1RAPL2, NHS, CIT, SYT14, EXOSC10, GABRA2, IFFO1, STXBP5L, ZFHX4, LIMD1, NID2, KIF4A, FA2H, ITGA4, CDH6, DLEU7, MDGA1, GRIK2, NTRK3, FBN2, ANO3, SH3PXD2A, TTC12, ACVR1, WLS, TFAP2A, COBL, RUNX1T1, COL3A1, MMP17, ADAM23, MGAT4C, TRPV1, NRXN2, MLKL, TFAP2B, TRPC6, GHR, SRCIN1, P2RX7, RAPGEF4, BCHE, PRICKLE1, MTSS1, TRMT9B, KHDC1, PCDH20, PRCP, RSPO3, FRAS1, KIAA1549, WDR64, PDCD4, ABCC5, DAGLA, ZFP64, ADAMTSL3, GRIN2B, TOX, HS6ST3, SHROOM4, HDAC9, MFSD2A, MET, SUSD4, CELSR2, EEPD1, PKIB, ARHGEF1, NINL, ARHGAP15, CYTIP, B4GALT6, HUNK, HEATR5B, BRI3BP, NTF3, HAPLN3, FERRY3, PHF21B, ZNF804B, CYP27C1, GINS3, KANK4, SLC27A5, PRICKLE2
Column: JCMM-29-e70554-s002.xlsx-uniq_genes_DCM-Neuronal

Genes (85): RMDN3, PRKD2, CXXC5, MYL12B, LRFN2, NOC3L, RASSF1, CD160, PLEK, CLPTM1, YBEY, BCL2L15, CD300A, DENND4B, CHKB, TESPA1, KLF2, CCT4, PER2, TNF, GBP1, MAPKAPK3, MTMR4, MSRA, ANKAR, TPM4, DUSP6, LGR6, TBC1D32, CREB5, POLH, PRR5, IGF2R, DBT, GEMIN5, ITGAM, EEF1E1, NOTCH1, PPP1R18, TASP1, FGR, ARPC5L, ACBD5, HS6ST1, TM7SF3, CDHR3, COLEC12, CPQ, ANXA4, LZTFL1, SPATA2L, RASSF4, LACTB2, IDUA, TOP3A, CIC, TNIP1, IL32, MLLT6, NOP56, LAIR1, SLAMF7, TGFBR1, TECPR2, TMEM175, PLCB2, OPHN1, HEMK1, PFN1, C11orf21, ZNF197, BCL7C, SETD4, WDR1, MTERF1, TRPM2, CORO1A, SP140L, CLEC12A, SSBP3, GOLGA8N, SESN2, IMP4, MTHFR, SLCO4C1
Column: JCMM-29-e70554-s002.xlsx-uniq_genes_DCM-NK

Genes (45): KIAA1217, CCDC149, PITPNM2, NTN4, GALNT16, GFRA1, NAALAD2, NOTCH2, GRK3, STAC, OSBPL6, FRK, DOK6, NOSTRIN, ACACB, C9orf153, ADAM33, ASTN1, SIPA1L2, DOCK9, ANKMY2, CTNNBIP1, MYOF, TGFBR2, GALNT14, OPCML, RNF144A, SERPINI1, PLXDC2, CCDC68, SLC24A3, TSHZ2, SEMA5B, FRMD4A, OLFML2A, SWAP70, GAS7, ANKRD36B, GPRC5B, ABR, KCNIP4, ABCG2, ERGIC1, TTN, POU6F2
Column: JCMM-29-e70554-s002.xlsx-uniq_genes_DCM-Pericyte

Genes (79): SLC38A11, SVEP1, CCDC190, CCND1, ST8SIA1, STEAP2, RGS16, WDR49, PAPPA2, KIFC3, SERPINI2, PPIP5K1, C12orf75, GRIP2, EHD4, MAP3K7CL, BNC2, WIPF3, LHFPL1, EPHX2, BRINP1, CATSPER2, TBX20, CAPRIN2, SCN4B, OSBPL3, SAMD11, DIAPH3, EAF2, CACNA1D, C1QTNF2, CFAP221, PODN, NBPF3, MGST2, OAF, TNFSF13B, EFCAB5, CYP46A1, IL1RAPL1, PIGZ, CACNA1G, EHD3, ATP1B2, PRSS23, CNNM2, KCNK6, BICC1, REEP1, SEMA5A, C1orf198, NET1, LBH, ZMYM1, ZNF630, KRABD2, ATP2A3, FBN3, P2RX3, ST6GAL2, DACH1, PLEKHH3, GRIN2A, SEPTIN4, MYO3A, GBP2, CABP1, PTGIS, MGAT3, DMXL2, NPY1R, MFAP3L, C5AR1, XYLB, B3GALNT1, ATP8B4, PDLIM2, PTCH1, ENTPD3
Column: JCMM-29-e70554-s002.xlsx-uniq_genes_DCM-Smooth_Muscle

Genes (215): PUS10, LEPR, NOTCH3, LRRIQ3, PLEKHH2, COLGALT2, KIAA1755, DDX60, NRK, RNF144A, NIPSNAP3B, ZNF844, ANO1, LRRC37B, SP4, NMNAT3, FBXL20, NME5, XIRP2, MARCKS, ACADL, NT5E, THSD1, COL14A1, CDRT4, FAM13C, SEC16B, TRIM62, RGS6, HLF, RGS7BP, GALNT16, PLEKHF1, TNFSF10, ZDHHC13, CYSLTR2, POSTN, NKAP, SMOC2, SEZ6L, CLSTN2, ZCRB1, TIGD7, MLLT3, NTM, ZNF33B, CNBD1, KCNS3, MEOX2, SAP30L, GLYAT, FREM1, SLC12A6, PTN, CTSO, FAM13A, RGP1, ZCWPW1, PROX1, HMGCLL1, SETBP1, MX1, ZNF737, PARP14, SERPINI1, LRRK2, ZSWIM5, PDGFD, STAMBPL1, SNCAIP, PRIMPOL, HERC6, FMO4, ECM2, BHLHE41, SLC14A2, POLR3GL, TSNARE1, CTSZ, SNX18, DGKB, CCDC170, ACSM5, ULK2, DZIP1, BOC, COL4A5, CCDC102B, COG4, RPL41, KCND2, UPP2, MKX, ADGRA2, ENC1, SYTL3, GFRA1, ZNF583, CYS1, ELMOD2, ERMAP, GLCCI1, SLC9B1, PREPL, SLC2A10, ZNF763, RPP30, SULT1C2, DLGAP1, TMEM37, DPT, BOD1, ADAM19, NDUFA8, ADAM22, C14orf39, HMGN5, DHFR2, SEMA4D, GALNT7, GOLGA8O, ADAMTS6, OSBPL10, RPS14, TSPOAP1, SCN7A, LEKR1, MSH5, CRISPLD1, ICA1L, PSMB9, HAUS1, DNM1, RSAD2, FRK, YPEL3, CSRNP3, ZSCAN25, KCNIP1, HINT3, SGIP1, ASPA, LYPLAL1, PGR, ZNF226, CCDC134, SCPEP1, NDUFC1, BCL7C, ANGPT1, SOBP, SWI5, PTPRQ, EDIL3, NEO1, MBOAT1, FAM156A, ABCA8, IRAK1BP1, FMO2, ZNF519, ZNF571, FRMD1, JAM2, MPPED2, JUP, CFAP299, ZNF704, ARHGDIB, CD200, MBOAT2, BTBD8, RANBP3L, XAF1, IFI44, CCDC171, CHMP5, SVIP, CFAP70, TRERF1, CCDC149, WASHC3, SLC9C1, ARHGAP25, SSPN, TNFRSF25, IFI6, ITGBL1, FLRT2, ASPN, POU2F2, CRB1, CLEC2D, AEBP1, EPHA3, MXRA5, CASP10, XKR4, DOK6, PRRX1, PRKCH, MALRD1, PLCB4, TLL2, SURF1, ANKRD29, SLC44A5, DSCAML1, NKAIN3, SPESP1, PDE11A, SYCP2L, IFI44L, FAP, TRIM22
Column: JCMM-29-e70554-s002.xlsx-uniq_genes_HCM-Adipocyte

Genes (87): FAM124B, DDX60L, IFIT3, INHBB, ENPP2, RPS2, FBLN5, NEURL1B, HERC5, INSIG1, ZNF710, CRTC1, BCL2, SNTB1, GNA14, BICC1, TMEM233, SLC45A4, UBA7, DKK2, ARHGAP28, RAP1GAP2, KANK2, EFCC1, LRRC3B, PLVAP, WASF3, RPS6KA5, SCD5, SAT1, SMAD3, MX2, MERTK, NR4A3, OAS2, PDE4B, PRELID2, EPSTI1, SH3PXD2B, LRP1B, MAN1C1, SSC5D, NTN1, HMCN2, NOP53, KYNU, UNC93B1, AFF3, SLFN12L, PID1, CFAP54, IFIH1, THSD7A, IL33, OAS1, GRIK4, PMEPA1, PALD1, ACE, NAV3, IFIT1, KCNE3, SIRAL2, BTN3A1, SGSM1, L3MBTL4, OPCML, CPNE5, LURAP1, ITGA8, TTC39C, VCAM1, SAMD9L, PDE1A, SLCO2B1, KLHL13, PROM1, CSMD1, OAS3, FBN1, STAB1, ABCA10, GAS7, PDE4D, ADAMTS17, ADAMTSL1, ABI3BP
Column: JCMM-29-e70554-s002.xlsx-uniq_genes_HCM-Arterial_Endothelial

Genes (67): AFAP1L1, CAMKK1, FMNL3, PLAUR, PRR5L, EEF1G, HCLS1, NECAB1, LURAP1L, FSCN1, TANC2, CCNJL, PRDM1, APCDD1, YBX1, NETO1, INSR, PDXK, ZNF251, SREBF2, TLL1, COL15A1, GABRE, STC2, LPIN1, OASL, VEGFC, PCNX2, GRPEL2, TYMP, EEF1D, PGF, EML4, MCAM, KDM6B, SH3TC2, WT1, EPHB1, NREP, SH3BP5, SHANK2, SEMA6D, ADGRD1, PIK3R6, ECSIT, ADAMTS5, CLVS1, CREB5, IVNS1ABP, KIT, MICAL2, ETV5, TMEM255B, NRP2, RPS9, FXYD6, ISG20, SEMA6C, ADAMTS15, PIK3C2B, PRKG1, CHST15, BCL6B, CALM1, PARP12, ZNF331, CTTNBP2
Column: JCMM-29-e70554-s002.xlsx-uniq_genes_HCM-Capillary_Endothelial

Genes (61): SAMD9, PAWR, GJC1, TSHZ2, COLEC12, PCSK5, CSGALNACT1, RBBP9, ITIH5, MEOX1, ANKRD16, IGFBP7, LYPLA2, TNS3, SEMA3D, NRG1, PTPRN2, GLIS1, MDGA2, HELZ2, DUSP6, PRTG, FGF13, SCN9A, IGSF21, GDF6, THSD7B, KHDRBS2, NPAS3, PPP1R16B, FGF14, PDZRN4, SV2B, LRRC4C, SERPINE2, NCALD, PLXNA4, THBS4, LENG8, EIF2AK2, COL24A1, COL21A1, FBLIM1, PKNOX2, CTDSPL, DHX58, NFASC, LTBP4, RPS4Y1, ANK1, ARHGEF3, PLXDC1, EPB41L1, HCK, CA8, STRIP1, ZNF385D, RAB3C, C17orf67, B3GNT5, TP63
Column: JCMM-29-e70554-s002.xlsx-uniq_genes_HCM-Endocardial

Genes (184): CXCL12, LRRTM4, ADIRF, PRRT2, RASGRF2, LSP1, FAM9B, CPXM2, KCNQ3, XG, TSC22D1, MYH10, KCNQ5, FAM78B, ARHGAP18, HAPLN1, GLCE, PREX2, KCNMA1, HEY1, CDK6, PALLD, RGS17, MYO7A, CD109, NCKAP5, LTBP2, DYRK2, ADAMTS12, CD9, F2R, GREB1, GSE1, UNC5B, MCF2L2, RIMS1, CDH13, RHOBTB1, PDE5A, RGN, ABCA3, RCSD1, SIPA1L1, AGMO, AK5, COL16A1, P3H2, ITGB8, PDGFA, RASGEF1B, NUDT4, SLC16A9, TOP6BL, ARHGAP22, AZIN2, ARHGEF6, WNK2, SFRP4, DDAH1, ZBTB46, IL1RAPL1, ARHGAP31, KLHL4, SCUBE2, TGFB3, FMOD, FAM107B, COL22A1, TENM3, FRMD4B, MACROD2, LOXL2, DAB2IP, DIO2, ZMAT1, RYR3, XKR6, SLC24A2, TPD52, ZSCAN31, EDNRA, GALNT18, UBASH3B, PPFIBP1, SERTAD4, COL12A1, SLC4A8, SYT17, IFI27, FHL2, SMAD9, ESR1, NRXN3, RGS5, ST6GAL1, BMP6, RUNX1, FLI1, ARHGEF28, BRINP1, CADM2, PLCG2, PREX1, PLEKHG1, ITGA10, LRMDA, CDH11, MYEF2, PPP2R2B, SLC6A1, PLCE1, CNTN4, IQGAP2, CRPPA, EXOC6, ALDH5A1, P2RY1, KCNMB1, LEF1, LDLRAD4, NPFFR2, ST8SIA4, DOCK10, GLYATL2, SEPTIN6, PLA2G4C, ANKRD10, FAM20A, PDE7B, KALRN, NCAM1, TENM4, PRKAR1B, B4GALNT3, SYTL2, HS3ST3A1, TRIL, GFOD1, MYOC, SEC14L1, RXRG, FNDC1, EDA, LOXL1, KL, ITGA9, LUM, PTCH2, PARP9, NIBAN1, RNASET2, CADM1, MYO1D, CMKLR1, RUNX2, ITGA1, TGFBI, NHSL2, LMO7, UACA, TNC, FNDC5, SAMD5, CPED1, FRZB, FMO1, KCNN3, RGL1, PRAG1, NRG3, LBH, PELI1, ZNF365, PLEKHA2, PLA2R1, COL4A6, INHBA, CLIC6, CHSY3, PTPRT, CILP, RANBP17, ADAM12, HS3ST3B1
Column: JCMM-29-e70554-s002.xlsx-uniq_genes_HCM-Fibroblast

Genes (52): SP110, COL5A2, SOX4, STAB2, RTN4RL1, SCN11A, KLHL14, STAT1, SHROOM3, JAM3, TBC1D31, PER3, NLRC5, MVB12A, SVEP1, PKD2, PLD5, MGMT, SLIT2, COL8A1, DYRK4, CACNA1A, CYP27A1, APAF1, MAP2K6, GLI3, FAM111A, ZC4H2, DNAH14, DCHS1, UNC5C, ZNF776, THEM4, PLXNB2, DSCAM, GABPB2, PTX3, TSPAN11, TET1, DAB1, ZNF608, LIPC, CHRM3, SLC25A40, GRIA1, HYDIN, RFLNA, HEPH, CEP41, PCDH17, SOX13, EFCAB11
Column: JCMM-29-e70554-s002.xlsx-uniq_genes_HCM-Lymphatic_Endothelial

Genes (56): DHRS9, HPGDS, HLA-DRA, IFIT2, HLA-DQB1, GRIA4, MYLK, TLR7, HLA-DPB1, IGFBP4, UGCG, PHACTR1, PDE9A, PLEKHG5, ITM2B, ARL17B, ATP10A, NCOA4, STON2, LGMN, RCBTB2, SGK1, CASP1, HLA-DPA1, LPAR6, PRPSAP1, CCL8, SLC40A1, SRGAP1, IGF1, ABCA9, SMIM35, CIITA, CD74, PRLR, TBL1X, CD83, SOX5, HLA-DQA1, ARL5C, KCNJ5, PDGFB, HRH1, P2RY13, MEIKIN, RNF150, CMPK2, CALCR, PDGFC, A2M, HLA-DRB1, TENT5A, NAV2, CD163L1, HGF, HLA-DMA
Column: JCMM-29-e70554-s002.xlsx-uniq_genes_HCM-Macrophage

Genes (38): NDRG2, FAM149A, TVP23A, ADGRE1, C12orf42, SLC44A2, SLC2A6, LGALS2, CLNK, S100Z, ITGAL, HLA-DMB, TRAF3IP3, CD1C, PTGER3, HLA-DRB5, SRC, TCF7L2, KLHL5, LILRB1, CX3CR1, FCER1A, ELAVL4, EYA2, CD48, EMCN, IL1B, NOL4L, HSH2D, HIVEP3, GCH1, IL21R, SPNS3, IRAK2, CROCC2, CLEC4F, APOBEC3A, FCN1
Column: JCMM-29-e70554-s002.xlsx-uniq_genes_HCM-Monocyte_cDC

Genes (39): AMPH, LAMA3, ATP9A, ARID5A, FGF1, PPM1E, ENPP1, PCED1B, PLA2G4A, COL9A1, GRIN3A, SYNE1, KCNT2, GPRC5B, ZFP36L1, SDCBP, TNK2, GRID2, ANKS1B, ADARB2, CDH6, EEPD1, PLXDC2, GEM, TRPC6, LRRC17, MAML3, COL25A1, RCAN2, PPFIBP2, ANKMY2, SLC24A3, PPM1H, STAC, NCAM2, CYP7B1, TMCC3, SESN3, KIAA1217
Column: JCMM-29-e70554-s002.xlsx-uniq_genes_HCM-Pericyte

Genes (31): IRF3, ATP1B2, DMXL2, GRIN2A, MYO3A, ST6GALNAC5, CNGA1, ST6GAL2, ANO3, MMP16, ADGRL3, GHR, C8orf34, C12orf75, WDR49, TBC1D17, ATP2A3, FAM117B, DACH1, CAPRIN2, SERPINI2, CABP1, MAP3K7CL, RGS16, PTCH1, CCDC190, SLC67A1, KIFC3, C5AR1, SEMA5A, CACNA1D
Column: JCMM-29-e70554-s002.xlsx-uniq_genes_HCM-Smooth_Muscle

Genes (110): TLL2, EPHA3, TNFAIP2, KLHL4, PDE4B, TNFRSF25, IKZF1, BICC1, TSPOAP1, DGKB, KCNIP1, OFD1, MBOAT1, COL14A1, TMEM8B, MPP7, ARMH1, PRKCH, LRRK2, CLSTN2, CPXM2, TSPYL2, RGL1, SLC16A9, SMOC2, C20orf203, GRIK4, ASPN, DAB1, AOAH, ZNF780B, FREM1, FLRT2, ZNF844, PDE11A, CSRNP3, THSD7A, COLGALT2, GLYAT, SIRAL2, CNTNAP2, SORL1, CYSLTR2, TRPM2, PARP14, PTN, UPP2, AXIN2, LENG9, MN1, NRK, PLXDC2, SEMA3D, ANGPT1, SYTL3, EDIL3, ENC1, ZNF827, NTM, FAM13A, ZNF25, WDR93, PPFIA2, TSNARE1, SCN11A, SPINK9, PRRX1, RPA2, ANKRD36C, RTN1, MANBA, DHFR, JADE2, DOK6, HLA-DRB1, BTBD8, ABI3BP, MEOX2, DNM1, CCDC170, KCND2, NKAIN3, SPI1, CCDC102B, ATP8B4, PRDM6, RANBP3L, ESR1, GLCCI1, GLI2, ARHGAP25, CD163L1, SLC14A2, ZC3H6, CDH6, CCDC149, PDE7B, ASPA, MBP, EBF2, PLEKHG5, ZNF318, ADAM22, NBPF19, SETBP1, ITGBL1, SYK, ICA1L, TRIM22, ARL4C
Column: JCMM-29-e70554-s002.xlsx-uniq_genes_ICM-Adipocyte

Genes (271): DMXL2, DOCK8, PROM1, COL24A1, KLHL3, KCNMA1, COL1A1, TFPI, FOSB, PRKG1, CHD3, ULK1, RBM25, COL5A3, MT-ND4, ZNF521, NHSL2, PID1, EPB41L1, STAB1, KANK2, RBM47, C1orf35, HMCN2, GNA14, GAS7, F13A1, MAEA, COLEC12, GPC6, EML4, NEURL1B, ANTXR1, MSR1, ZNF710, MYO5A, ENTPD6, INPP5D, SH3PXD2A, TRPS1, EPB41L3, SLC4A7, ADAMTS5, STK32B, SLC45A4, MT-CO2, SCN8A, SEPTIN6, KMT2B, HTR4, SRGAP1, TSPAN5, DLG4, KCNE3, KCNT2, SLC18B1, DGKI, MERTK, NRP2, ADAM19, ITIH5, RRP7A, CABLES1, IL33, ITPR1, SEMA3A, BCL2L11, MYRIP, MT-ND5, ZBTB7C, PGGHG, MAMDC2, TFRC, PELP1, RAB31, LURAP1L, CPNE5, ELN, RPL30, COL3A1, KIAA1755, KLHL13, MRC1, SRRT, SMAD3, ANO1, MT-ND1, FRMD4B, LSAMP, MICAL2, FGF14, FAM50A, FBLN5, SV2C, PDE1A, COL27A1, DOCK2, COL1A2, ABCA8, SLIT3, OAF, ARMC9, APEX1, IRAK2, NOX4, MT-ND4L, AFF3, COL6A3, NR4A3, MT-CO3, OPCML, ACSM3, SH3PXD2B, SCN9A, SOX5, SH3BP5, TC2N, NAV3, RAPGEF5, FGF13, MMRN1, ST3GAL4, INSIG1, CCDC9, MT-CO1, USP36, PLVAP, VCAN, EXOC3L2, MAPK10, NKAIN2, POSTN, KYNU, AGRN, SLC9A9, PNPLA7, GPS2, OSBPL3, RUNX1, CACNA2D3, ANKRD36, PLXNA4, NHS, TTC39C, ARHGAP22, SRGAP3, DKK2, SLC27A3, SNTB1, IGF1, IDH2, STC1, ZNF512B, LTBP2, NFATC2, TSC22D3, MT-CYB, SCD5, TRAF5, CDH11, ADAMTSL2, NPNT, SAT1, MEDAG, RASGRP3, POMGNT1, SULF1, ARHGAP6, LRP1, PTK7, RFX8, MT-ATP6, KIT, FOS, ENPP2, COL23A1, REPS2, FIGNL2, RGS12, MRC2, MAN1C1, FBLN1, NEGR1, MMP16, INSR, PRR5L, CUBN, GNG2, FAM124B, SLCO2B1, LINC02798, PMEPA1, EGFLAM, NID1, EYA2, ACE, OSBPL10, BNIP3L, ITGB4, KCNQ3, FCGRT, NFIC, CRTC1, RPS6KA5, CCDC80, PDE4D, FBN1, RPL14, CHRM3, MT-ND2, SH3RF3, RPS16, CARMIL1, SH2B3, SYT1, MX1, TOX, TNS3, GNB5, LAMA4, NR4A2, TSHZ2, LTBP3, CATSPERB, BCL2, PRELID2, BMERB1, PCSK5, NTN1, KIF26B, NRCAM, SLIT2, MCAM, NHSL1, COL5A1, ARK2C, ROBO1, FAM107B, COL5A2, IQGAP2, CHIC1, CHID1, EPHB1, CFAP54, NFKB2, SEMA6D, ARGLU1, TMEM233, RASSF2, CHST15, SGSM1, RAP1GAP2, DCN, ABCA6, IK, IL34, JUP, TGFBR3, RELN, PALD1, LDLRAD3, ITSN1, PCSK6, ARHGAP20, IFI44L, EXOSC10, EGR3, ABCA10, NRG1, INHBB, GPR173
Column: JCMM-29-e70554-s002.xlsx-uniq_genes_ICM-Arterial_Endothelial

Genes (163): JAM3, SEMA6C, ARHGAP15, DGKD, PIK3R6, PTPRC, P3H2, MXRA5, LRP6, TPT1, DCHS1, PRDM16, FLT4, CTDSPL, QSOX1, TEX9, SREBF2, GRPEL2, LOXHD1, NRG3, MET, TRABD2B, SSBP3, DAPK1, CAMSAP1, HS6ST1, MX2, FXYD6, PIEZO2, PLAT, PLAUR, ITGA2, TMEM185A, ERICH4, ATP1B3, CTTNBP2, PRDM1, YBX1, DPEP2, STC2, GABBR1, VAV2, SYNGAP1, DOCK6, CDK11B, OSBPL2, BAALC, ADAMTSL1, CLVS1, XYLT1, WT1, SH3TC2, SLC39A8, ARHGAP18, EHD4, VASP, ARHGEF7, FMNL3, IVNS1ABP, LCP2, HIVEP2, GABRE, JARID2, SFMBT2, DOCK5, RNF220, PCNX2, XYLB, APBA1, FLNA, ZNF251, DHX34, HSP90AB1, SNU13, CLPTM1L, EEF1D, ERGIC1, CREM, TNFAIP3, CAMKK1, PRKAG2, THY1, TANC2, COL18A1, MT-ND3, RPS8, UBTD1, PER2, ANKRD36B, GALNT1, CES2, NDST1, FKBP10, ADAM12, GADD45A, MAMSTR, CYP51A1, CD38, OAS3, MYO1B, ARHGAP28, SSC5D, MYO1F, NOL4L, SNX30, PPP1R16B, FSCN1, SLC7A1, ZNF160, DRC11, GNA12, RASA3, TOB2, NCOR2, GOLGA8A, TPM4, CDHR3, ANKRD29, TMEM255B, TMC1, SHANK2, EEF1G, HTRA1, KDM6B, TLL1, TMEM39B, FAM163A, CALM1, GDPD5, RRP1, CYP46A1, CA2, FADS2, BRD9, LAMA3, PTPRE, PLXNB2, SLC16A6, VEGFC, TMEM163, SPTLC2, RPS9, RAI14, NOM1, PLK2, ZNF331, SLC9C1, RNF122, XAF1, POR, PKHD1L1, ARSG, EML2, APLNR, NREP, PIK3C2B, MAMLD1, BCAM, LEF1, ARHGEF28, AFAP1L1, BCL6B, PELI2
Column: JCMM-29-e70554-s002.xlsx-uniq_genes_ICM-Capillary_Endothelial

Genes (84): CXCL2, FRMPD4, PTGS2, SAXO6, PHF10, COL21A1, SLFN12L, ALDH18A1, GLIS1, FRMD4A, CLEC1A, TMC7, KRABD2, LRRC1, FBLIM1, ARHGEF3, SH3RF1, ANAPC2, SAMSN1, KALRN, LTBP4, COBLL1, AEBP1, LAMB1, CCDC93, PAWR, STON2, MYOF, KHDRBS2, KCNS3, ADAMTS19, PLEKHH2, NPAS3, CSGALNACT1, LOXL1, PDZD2, UST, UNC5C, ZNF704, RNF152, DNMT1, PREX2, ADAM8, TP53BP1, SLC4A4, CBY3, CD96, ZNF385D, TTC3, FPR3, LYPD6, DDAH1, CHCHD6, YJEFN3, FBLN2, HTR7, PLCG2, ZBTB22, CCDC171, TEAD2, CALD1, SPECC1, TENM4, CACHD1, TRAF3, HYI, SGIP1, PLCB4, CELSR1, PDZRN4, SVEP1, SPRY1, MARK2, PILRA, ANO3, ITK, PKNOX2, NAV1, ARHGEF17, SERPINE1, PLXDC1, SV2B, ISLR, BCAR1
Column: JCMM-29-e70554-s002.xlsx-uniq_genes_ICM-Endocardial

Genes (281): BMP6, CATSPER2, COL22A1, SYNE1, RHOBTB1, SNTG2, SMTN, DOCK10, ST6GALNAC3, PTPRT, MID1, SAMD5, TOP6BL, CCNJL, ANO2, P2RY1, EHBP1L1, CPED1, GUCY1A1, CD36, PTPRB, CHSY3, SUSD4, SAMD11, ACTN1, SDK2, BOC, SYNPO, CCDC7, NUDT4, COL16A1, EDNRA, XG, MYO1E, KITLG, LUM, RGS11, MALRD1, CNBD1, ADGRF5, MATN2, PLEKHG2, NOTCH1, LDLRAD4, CYS1, ITGA9, B4GALNT3, DCDC2C, PPM1F, MCF2L, STOX2, ENTPD1, GUCY1B1, DTX4, RAD51B, TENM3, CD109, EFCC1, SYTL2, CDH13, SLF2, RCAN2, RIMS1, SH2D3C, TTYH2, LRMDA, ITGA8, FBLN7, INHBA, NRP1, SMOC1, SLC4A8, EMCN, CMKLR1, HEPH, SMAP2, SIPA1L1, GALNT18, PLA2G4C, ADGRG7, L3MBTL4, CGNL1, BRINP1, HGF, VAV3, VWF, SPTBN4, CACNB2, PRRT2, FNDC1, UACA, PPFIBP1, SNCAIP, RGS17, PTPRJ, FAM20A, COL4A5, BTN3A1, PLEC, GUCY1A2, ADCY4, ZSCAN31, TNC, SFRP4, MAML3, WNK2, PELI1, SEMA5A, ZC4H2, WDFY4, NOTCH4, SLC24A2, DAB2IP, ITGA1, FNBP1L, PAK3, NES, ME3, LRRTM4, LMCD1, NRXN1, PCDH7, LCAT, FHL5, HPCAL1, ZNF365, SCUBE2, ERG, PLCE1, FAM78B, MEOX1, ABCA3, HAPLN1, ARHGAP31, MACROD2, ADIRF, CCDC3, ZNF536, MLLT3, ZBTB46, ADGRA2, SHROOM4, UNC5B, MYO1D, ADCY5, FMN1, GPR137C, AK5, CSAD, NIBAN1, MYO18A, AGMO, PIK3R3, CRISPLD1, LOXL2, EGFL7, NAB1, NBPF14, GPAM, DNAH14, PPFIBP2, TAGLN, CATSPERT, SYNJ2, PLEKHA2, TGFBI, PODXL, SLC6A1, TPM2, CD9, LSP1, DLGAP1, EVA1A, ANKRD6, FAP, GLCE, LDB2, WLS, KIAA1549L, PTCH2, THBS4, TPM1, RXRG, LIMS2, SYNE2, SYT17, PDE8B, PRKAR1B, KCNN3, MYBPC3, BCL7C, ADAMTS14, RGS5, TSC22D1, WTIP, SMAD6, HHAT, LRRC17, PREX1, PDE5A, NOSTRIN, GSE1, PDLIM7, C8orf34, LZTS1, SLCO2A1, SHROOM3, NSD2, XKR4, GRID1, PAPSS1, CRPPA, MYH10, SLC1A7, IFI44, LAMA5, SUGCT, MYLK, SESN3, NOTCH3, MCTP1, TGFB3, PLEKHG1, CAMK2G, DOK5, GRIP1, P2RY14, RYR3, EEPD1, CYP7B1, PTPRF, EPSTI1, RGS7BP, ARHGEF9, ALDH5A1, ADAMTS12, PLAGL1, OLFML2B, KCNMB1, COPG2, RUNX2, LRP5, ST8SIA4, CADM1, NPDC1, ADAMTS6, RGS6, MAP2, ITPKB, ARHGEF40, SEZ6L, SLC44A5, MYEF2, ITGA7, CAP2, ITGB8, FLI1, ZMAT1, RASGRF2, SVIL, EDA, PRAG1, CDRT4, DIO2, SCARF2, MPPED2, NRXN3, IL1RAPL1, SHANK3, AZIN2, CRIM1, NTRK2, MEGF6, FNDC5, GASK1A, IL1RAPL2, GJC1, PDZRN3, ST6GAL1, CACNA1C, PRR5
Column: JCMM-29-e70554-s002.xlsx-uniq_genes_ICM-Fibroblast

Genes (36): CENPP, NEO1, P2RX7, GSAP, XKR6, TET1, SOX13, DDX60, TRERF1, PDGFB, ALDH7A1, SCARA3, TTI1, GABPB2, SNUPN, PLD5, MGMT, EBF3, PCDH17, FAM111A, MRTFB, COL8A1, TNFRSF1B, PKD2, STAB2, MAP2K6, ZNF14, CSF1R, GPC5, ITGA6, COL15A1, DHRS3, FYB1, GRIA1, THEMIS, NLRC5
Column: JCMM-29-e70554-s002.xlsx-uniq_genes_ICM-Lymphatic_Endothelial

Genes (71): ITM2B, HSPA8, TVP23A, HSPG2, IQCN, FCER2, EGFR, TNXB, SLC22A23, TEX14, LAMC1, TEK, CCDC85A, IGFBP7, CXCL8, BACH2, LGMN, HLA-DQA1, TIMP3, ARHGAP29, PDGFC, PER3, NINL, DSCAML1, SGK1, ARL5C, DMD, DLC1, ITPR2, DACH1, RHOJ, ABLIM1, SLC24A3, NAV2, ATF3, CD83, FAM177B, RBPMS, ROBO4, CSRNP1, COL4A2, CALCR, A2M, TBL1X, HS3ST2, ZEB1, KIAA1217, PLA2G7, ASTN2, PDLIM1, GPRC5B, ABCA9, RHOH, COL4A1, PTPN14, PDGFD, SPTBN1, TSPAN18, HLA-DPB1, NLRP1, GNAS, EBF1, SMIM35, SCN7A, EPB41L4A, IGFBP4, WWTR1, CNKSR3, EPDR1, DENND2A, CIITA
Column: JCMM-29-e70554-s002.xlsx-uniq_genes_ICM-Macrophage

Genes (104): FCN1, DMTN, EFNB2, SPNS3, ADAMTS9, KIRREL1, MECOM, HMCN1, MSRB3, SOX10, MAGI2, HEYL, PRICKLE1, ATP9A, SNED1, PARD3, PRICKLE2, CD59, CNTNAP3B, GNG7, IL21R, PROX1, GRB10, PXDN, ARAP3, HLA-DRB5, RUNX1T1, SOBP, CNGA1, CD74, DHRS9, HIVEP3, PARD3B, MAGI1, COL6A1, HLA-DMB, SPARC, NXN, IL1B, HECW2, LDB3, SRC, C12orf42, DCLK1, PLSCR4, ARHGAP23, ZFPM2, HLA-DRA, ITGAD, IGFBP5, FBXL7, JAML, TMTC1, RAPGEF4, NR4A1, ETS1, MPDZ, DIPK2B, PDE10A, FRAS1, CADPS2, MAST4, AKAP12, PHACTR1, RASIP1, JAM2, UGCG, ADAMTSL3, TMEM156, ITGAL, OBSCN, SPARCL1, PPP1R13B, FRMD6, PLPP1, PDGFRB, LIFR, SAMD3, CAV1, ABCB1, PBX1, CX3CR1, OPTN, ADGRB3, ZNF423, TESC, PALMD, RELB, COL6A2, DNAAF4, PHLDB1, TSPAN9, RORA, YAP1, JUN, IQCK, DOCK9, NCALD, RPL23A, CTNNA3, ADCY6, TEAD1, SPON1, CYYR1
Column: JCMM-29-e70554-s002.xlsx-uniq_genes_ICM-Monocyte_cDC

Genes (120): CMIP, ARFGAP1, MEIS2, TRPV6, ARID5B, NMD3, LRFN5, RAB38, SRCIN1, MFHAS1, GATA4, FUT2, CLASRP, MYO18B, SLC46A1, ROR2, NPAS2, RBSN, GHR, MLKL, RANBP17, STAT4, NOVA2, FGF1, GINS3, PATL2, ADGRA3, FLNB, NID2, DOC2B, ZNF235, PLCB2, MAP3K1, PRTG, GRID2, TGFB2, PHF1, CARM1, TRPC6, PCED1B, ARHGAP10, CTSS, ODF2L, KIFC2, IL4R, VANGL1, EMC10, CAMK1D, CEP135, RBM20, LIMD1, MKRN3, CASZ1, KCNIP4, CHST11, DNAH7, DIPK1A, ACAP3, DAGLA, LIG1, IL15, ARFGEF2, ZNF117, MGLL, NUP210, FCGR2A, SLC27A1, INCENP, S100Z, RASA4B, SHB, GRIK2, MYH7B, RGMB, ANOS1, THSD4, GDPD3, SLCO3A1, RASSF3, HUNK, MELK, NTRK3, ROBO2, RPH3AL, PTPRQ, CIT, FOXP2, PTPRD, NELL2, MYOM3, GLYATL2, PHF21B, PAG1, LONRF2, NUP62CL, DPYSL3, DCAF1, DIAPH3, CA3, PCSK2, KANK4, SPSB4, VPS45, AGAP9, FCGR2B, ZNF804B, KEL, MYO15B, ATP2A3, UNC45B, ZNF133, NSUN6, TTN, STARD8, PTGDR, TMEM51, SUSD1, FAM110B, ZNF276, ZDHHC14
Column: JCMM-29-e70554-s002.xlsx-uniq_genes_ICM-Neuronal

Genes (123): GTF2IRD1, DGKZ, GALNT16, VIPR2, RASGEF1B, ITGA10, CDS2, COL12A1, PTGER3, GRM8, SDC2, AGPAT4, TNK2, CDH19, ALDH1A2, AKAP6, PAPPA2, SERPINI1, FAT3, KCNMB4, NTN4, CNN1, ITGA4, ADGRL3, MYH11, ID4, THBS1, PPM1E, KIAA1671, ARHGEF26, PALLD, ABCG1, NBPF10, ENG, STAC, OTOGL, ANKS1B, BNC2, CLMP, USP53, FGD5, LGR4, SGCD, MOB3B, CMYA5, TBX20, ADGRD1, ARSJ, ADARB1, CNNM2, BCR, PXDC1, ZSWIM5, SEMA5B, SORBS1, LIMCH1, GBP1, NDRG1, MYH7, PLPPR4, PTPRN2, MAP3K7CL, AMPH, STARD9, HSP90AA1, TRANK1, XIRP2, ENPP1, CHCHD2, PGAP2, PRPSAP1, PLA2G4A, TNNT2, GPR176, SOX6, PRR12, NLGN4X, SLC26A11, ZNF69, ARHGEF10L, ARHGEF10, MED25, GLT8D2, THRA, ATP10A, NCKAP5, TMEM200A, NDE1, GRK3, ITGA5, KHDRBS3, ABCC1, GEM, NFIX, FAM81A, PAK4, ACSL1, COL25A1, SAMD4A, FMNL2, GBP2, KIFC3, ROR1, CFH, FAT1, CDH8, PLA2R1, PPIP5K1, AFAP1, ABLIM3, FAM171A1, EEF2K, NUCLEOLIN, ABR, RFX2, UBAC1, PECAM1, ARAP2, LTBP1, DSTN, MCU, TNFRSF14, PLCB1
Column: JCMM-29-e70554-s002.xlsx-uniq_genes_ICM-Pericyte

Genes (15): RPL10A, GRIN2B, PHF23, KIF7, RAB3C, HCK, AXL, RCSD1, KIF21B, QRFPR, PRKCZ, SPSB1, DHH, CRTAC1, GPM6A
Column: JCMM-29-e70554-s002.xlsx-uniq_genes_ICM-Venous_Endothelial

Genes (30): COL13A1, HMGN1, TMC6, TTLL7, ZFP36L1, CREB5, LRTM3, GRIA3, CNTN4, ABCG2, TNNT1, GSN, MDFIC, VSNL1, DNAAF3, PPP2R2B, CLTCL1, TSPAN32, GADD45G, FARP1, LIMA1, ANKRD1, C5AR1, ANXA2, PTMA, FADS3, TPM3, MED12L, YWHAB, HLA-DMA
Column: JCMM-29-e70554-s002.xlsx-uniq_genes_ICM-Ventricular_Cardiomycoyte

Paper: PMC12061637 (part 2 of 2)
